Paper: PMC7368075
Source: Rummagene, which extracts columns of genes from supplementary tables. Genes are given as human symbols even where the study used another organism, and not in the table's order.

Column: 41467_2020_17415_MOESM6_ESM.xlsx-Feuil1-Unnamed_2
Caption: living cells26 (Fig. 4g, Supplementary Fig. 4h). To do this, we generated Flp-In T-REx 29**3**  Supplementary Data 3
Genes (941): AAK1 AAR2 ABCB10 ABCD3 ABI1 ABL2 ABLIM1 ABR ACACA ACACB ACLY ACOT2 ACOT9 ACTB ACTR1A ADD1 AFDN AFG3L2 AGO2 AGTPBP1 AHNAK AHSA1 AIFM1 AIMP1 AIMP2 AKAP1 AKAP11 AKAP12 AKAP8L ALDH18A1 ALDH1A2 ALG13 ALMS1 AMER1 ANAPC1 ANAPC5 ANK3 ANKHD1-EIF4EBP3 ANKRD17 ANKRD26 ANKRD28 ANKRD52 ANKS1A AP2B1 AP2M1 AP3B1 AP3D1 AP3M1 AP3S1 APC ARAF ARCN1 ARF1 ARF4 ARF5 ARFGAP1 ARFGEF3 ARHGAP21 ARHGAP32 ARHGEF2 ARHGEF7 ARL1 ARPIN-AP3S2 ASAP1 ASCC3 ASNS ASS1 ATAD3A ATG2B ATG9A ATP1A1 ATP2A2 ATP2B1 ATP5F1C ATP5MF-PTCD1 ATP6V1A ATP6V1H ATXN2 ATXN2L AURKB AZI2 BABAM1 BABAM2 BAG2 BAG3 BCAR1 BCAR3 BCCIP BCLAF1 BCR BIRC6 BLTP3B BRAP BTF3 BUB1B BUB3 C1QBP C1orf198 C2CD5 CAD CALD1 CAMK2D CAMSAP1 CAMSAP2 CAMSAP3 CAND1 CAP1 CAPRIN1 CARMIL1 CBL CCAR2 CCDC18 CCDC43 CCDC6 CCDC85C CCDC88A CCP110 CCSER2 CCT2 CCT3 CCT4 CCT5 CCT6A CCT7 CCT8 CD2AP CDC20 CDC23 CDC5L CDIPT CDK1 CDK2 CDK5 CDK5RAP2 CDKN2AIP CEP152 CEP170 CEP192 CEP350 CEP55 CEP72 CEP85 CEP97 CGN CGNL1 CHD3 CHD4 CHMP2B CHMP5 CIAPIN1 CIP2A CKAP5 CKB CLINT1 CLN6 CNN3 CNOT1 CNOT11 CNOT12 CNOT2 CNOT3 COPA COPB1 COPG1 COPG2 COQ8A CORO1B CPAP CPEB4 CPSF3 CPSF6 CPSF7 CPVL CRACD CRK CRKL CRYBG3 CSDE1 CSE1L CSMD3 CSNK1A1 CSPP1 CSTPP1 CTNNAL1 CTNNB1 CTNND1 CTPS1 CTTN CTTNBP2NL CUL1 CYFIP1 CYLD DBNL DCP1A DCP1B DCTN1 DCTN2 DDX1 DDX19A DDX19B DDX20 DDX21 DDX24 DDX39A DDX3X DDX47 DDX54 DENND4C DENND6A DEPDC1B DHCR7 DHRS7B DHX29 DHX30 DHX35 DIABLO DIAPH1 DIDO1 DIMT1 DKC1 DLD DLG5 DLGAP5 DNAH14 DNAJA1 DNAJA3 DNAJC11 DNAJC13 DNM1L DNMBP DOCK1 DOCK4 DOCK7 DPM1 DPYSL2 DPYSL3 DPYSL4 DPYSL5 DRG1 DSG2 DSP DST DTNA DVL1 DVL2 DVL3 DYNC1H1 DYNC1I2 DYNC1LI2 DYNLL1 ECD ECH1 ECPAS EDC4 EEF1E1 EEF2 EFTUD2 EHBP1 EIF2B3 EIF2S2 EIF2S3 EIF3A EIF3B EIF3C EIF3D EIF3E EIF3F EIF3G EIF3H EIF3I EIF3K EIF3L EIF3M EIF4A1 EIF4A3 EIF4E2 EIF4ENIF1 EIF4G1 EIF4G2 EIF4G3 EIF5 EIF5A EIF5B ELAVL1 ELMO2 ELP4 ELP5 ELP6 EMD ENAH ENO1 ENTR1 EPB41 EPB41L2 EPB41L3 EPHA2 EPPK1 EPRS1 EPS15 EPS15L1 ERBIN ERC1 ERCC6L ERLIN1 ERLIN2 ESYT1 ESYT2 EXOC4 EXOSC2 EXPH5 FAM120A FAM91A1 FANCI FARSA FASN FBF1 FBL FBN1 FERMT2 FHL3 FKBP15 FLG2 FLII FLNB FUBP3 G3BP1 GAB1 GAK GAPDH GAPVD1 GARRE1 GART GBF1 GCN1 GEMIN2 GEMIN4 GEMIN5 GIGYF1 GIGYF2 GIT1 GLI3 GLUD1 GNL2 GOLGA5 GPATCH1 GPHN GPN1 GPRIN1 GRIN3B GRWD1 GTF2I GTPBP4 H2AC1 H2AC19 H2BC5 H3C7 H4C11 HACL2 HAUS1 HAUS2 HAUS3 HAUS4 HAUS5 HAUS6 HAUS7 HAUS8 HBS1L HCFC1 HDAC2 HDLBP HEATR1 HECTD1 HELZ HERC2 HGS HIP1R HLCS HM13 HNRNPF HRNR HSD17B10 HSD17B12 HSP90B1 HSPA4L HSPH1 HUWE1 IARS1 IBTK ICMT IFIT5 IFT74 IGBP1 IGF2BP2 IGF2BP3 IMMT INA IPO11 IPO4 IQGAP2 IRAK1 IRS2 IRS4 ITSN1 ITSN2 JCAD JMJD1C JPT1 JPT2 JUP KANK2 KEAP1 KHSRP KIAA1217 KIAA1671 KIDINS220 KIF14 KIF1A KIF22 KIF2A KIF5B KIF5C KIF7 KLC1 KLC2 KMT2A KNL1 KNTC1 KPNA2 KPNB1 LARP1 LARP1B LARP4B LARS1 LASP1 LBR LDHB LGALS3BP LIMA1 LIMCH1 LIMD1 LMNA LMNB1 LMO7 LONP1 LPP LRBA LRCH2 LRRC40 LRRC49 LRRFIP1 LSM12 LSM14A LUZP1 LZTS2 MACF1 MAGED1 MAGED2 MAIP1 MAP1B MAP2K2 MAP3K7 MAP4 MAP4K4 MAP7D3 MAPRE2 MARF1 MAST4 MAT2A MCCC1 MCCC2 MCM3 MCM4 MCM5 MCM6 MCM7 MCRIP1 MCRIP2 MDN1 METTL13 MGA MIA3 MKI67 MLF2 MLH1 MON2 MPHOSPH9 MPRIP MRE11 MRI1 MRTFB MRTO4 MSH2 MSH6 MSTO1 MT-CO2 MTA1 MTHFD1 MTPAP MTREX MTUS1 MYBBP1A MYL12B MYO1B MYO1D MYO9B N4BP1 NACA NAMPT NAP1L1 NAP1L4 NAT10 NAV1 NBEA NBN NCAPH NCK1 NCKAP1 NCLN NEDD1 NEK4 NEK9 NEMP1 NFAT5 NKRF NMD3 NME2 NME7 NOC2L NOL9 NOLC1 NOP56 NOP58 NPEPPS NR3C1 NRBF2 NSFL1C NSUN2 NUBP2 NUDC NUFIP2 NUMA1 NUMB NUP107 NUP133 NUP188 NUP205 NUP214 NUP62 NUP88 NUP93 NUP98 NXF1 OFD1 OGA OSBPL10 OSBPL9 OTUD4 P4HA1 PAICS PAK4 PALD1 PALLD PALM2AKAP2 PASK PATL1 PC PCBP1 PCBP2 PCCA PCCB PCM1 PCNA PCNP PCNT PDAP1 PDCD5 PDCD6 PDCD6IP PDLIM1 PDLIM5 PDLIM7 PDS5A PDS5B PEAK1 PEG10 PELO PEX14 PGAM5 PHACTR4 PHB1 PHB2 PHF6 PHF8 PHGDH PHLDB2 PIBF1 PIH1D1 PKM PKN2 PKP2 PKP4 PLEKHA1 PLEKHA5 PLEKHA7 PLEKHG1 PLEKHG2 PNN PNO1 POLR2A POLR2B POLR2C PPFIA1 PPFIBP1 PPM1F PPP1CA PPP1R12A PPP1R13B PPP2R3A PPP6C PPP6R1 PPP6R2 PPP6R3 PRAG1 PRKDC PRMT1 PRPF19 PRPF6 PRRC2A PRRC2B PRRC2C PSMC1 PSMC2 PSMC3 PSMC4 PSMC5 PSMC6 PSMD14 PSMD2 PSMD3 PSPC1 PSTPIP2 PTK2 PTPN11 PTPN12 PTPN13 PTPN14 PTPN23 PUM1 PURA PXN R3HDM1 RAB11FIP5 RAB3B RABEP1 RABL6 RACGAP1 RACK1 RAD50 RAE1 RAI14 RALBP1 RALGAPB RAN RANBP1 RANBP2 RANBP3 RANGAP1 RAPGEF1 RAPGEF6 RAPH1 RARS1 RASAL2 RASD1 RASSF8 RBBP7 RBM14 RBM15 RBM39 RC3H1 RC3H2 RDX RELA RELCH REPS1 RFLNB RGPD1 RHOT2 RPAP3 RPL14 RPL18A RPL22 RPL24 RPL26 RPL27A RPL28 RPL32 RPL34 RPL35A RPL36A RPL36AL RPL37A RPN1 RPN2 RPS12 RPS13 RPS15 RPS23 RPS24 RPS27 RPS27A RPS7 RSL1D1 RTCB RUFY1 RUVBL1 SACK1B SACK1H SAE1 SASS6 SCRIB SCYL2 SEC16A SEC22B SEC23A SEC23B SEC23IP SEC24B SEC61A1 SENP3 SEPTIN7 SEPTIN9 SERBP1 SERPINH1 SF3A1 SF3A2 SFXN1 SFXN2 SFXN4 SH2D3C SH3D19 SH3GL1 SH3KBP1 SHC1 SHROOM3 SHTN1 SIPA1L1 SIPA1L2 SIPA1L3 SKA1 SKA3 SKIC2 SKIC3 SLC16A1 SLC1A5 SLC25A1 SLC25A10 SLC25A11 SLC25A13 SLC25A3 SLC7A5 SLK SMARCA5 SMARCAD1 SMC1A SMC2 SMC3 SMC4 SMG1 SMG7 SMG9 SMN2 SNAP29 SND1 SNRNP200 SNRPG SNTB1 SNTB2 SNX1 SNX2 SNX29 SNX9 SON SORBS1 SPAG5 SPAG9 SPATA2 SPC24 SPNS1 SQSTM1 SRP68 SRPRA SRPRB SSR3 SSR4 SSRP1 STAM STAT1 STAT3 STAU1 STMN1 STRAP STRN3 STRN4 SUPT16H SUPT5H SURF4 SV2A SVIL SYAP1 SYNJ1 SYNJ2 TAB1 TAB2 TACC3 TAGLN2 TANC1 TARDBP TBC1D15 TBC1D5 TBK1 TBKBP1 TCHP TCP1 TDRD3 TECR TENM3 TES TIMM23 TIMM50 TIPRL TJP1 TJP2 TLN1 TM9SF3 TMEM165 TMEM209 TMEM263 TMEM33 TMPO TNIP1 TNPO3 TNRC18 TNRC6A TNRC6B TNRC6C TNS3 TOMM22 TOP2B TOR1AIP2 TP53 TP53BP2 TPGS1 TPR TRAP1 TRIM25 TRIM9 TRIO TRIOBP TRIP11 TRIP12 TRIP13 TRIP6 TRMT10C TSC1 TTC28 TTF2 TTK TUBG1 TUFM TXNL1 UBA2 UBAP2 UBAP2L UBB UBE2I UBE2N UBE2O UBR4 UNC45A UNK UQCRC2 USO1 USP15 USP24 USP54 USP9X UTRN VANGL1 VANGL2 VARS1 VBP1 VCL VCPIP1 VDAC1 VDAC2 VDAC3 VPS33B WAPL WARS1 WASF2 WASHC2A WASHC4 WASHC5 WDCP WDR11 WDR44 WDR6 WDR62 WIPI2 WNK1 WWOX XIAP XPO5 XPOT XRN1 XRN2 YARS1 YBX1 YBX3 YLPM1 YTHDC1 YTHDC2 YTHDF1 YTHDF2 YWHAB YWHAE YWHAG YWHAH YWHAZ ZBTB33 ZC3H18 ZC3HAV1 ZC3HC1 ZCCHC2 ZCCHC8 ZDHHC5 ZFR ZFYVE16 ZNF326 ZNF598 ZYX

Column: 41467_2020_17415_MOESM4_ESM.xlsx-Part_1-Unnamed_6
Caption: phosphorylation events modulated by AXL activation, we performed phosphopeptide enrichment using TiO2 chromatography and pY**1**  Supplementary Data 1
Genes (1779): AAK1 ABCC1 ABCC4 ABCF1 ABI1 ABI2 ABL1 ABLIM3 ABO ACBD3 ACIN1 ACLY ACSL3 ACSL4 ACSS2 ACTA2 ACTG1 ACTL6A ACTN1 ACTN3 ACTN4 ACTR3 ADAM10 ADAM12 ADAM9 ADAR ADD1 ADD3 ADGRA2 ADGRL2 AFAP1 AFF4 AFTPH AGAP3 AGFG1 AGGF1 AHCTF1 AHNAK AHNAK2 AJM1 AKAP11 AKAP12 AKAP13 AKAP17A AKAP8L AKR1B1 AKT1 AKT1S1 ALDOA ALG3 AMPD2 ANGPTL6 ANK1 ANKHD1 ANKLE2 ANKRD13D ANKRD17 ANKRD34A ANKRD53 ANKRD54 ANKRD6 ANKS1A ANLN ANP32B ANXA1 ANXA5 AP3D1 APBB1IP APC API5 APLP2 APP APPL1 ARAP1 ARAP3 ARFGAP1 ARFGAP2 ARFGAP3 ARFGEF2 ARFIP1 ARGLU1 ARHGAP1 ARHGAP12 ARHGAP17 ARHGAP21 ARHGAP23 ARHGAP29 ARHGAP31 ARHGAP35 ARHGAP39 ARHGAP42 ARHGAP6 ARHGEF11 ARHGEF12 ARHGEF17 ARHGEF18 ARHGEF2 ARHGEF40 ARHGEF5 ARHGEF7 ARID1A ARID4A ARID5B ARK2N ARL6IP4 ARMCX3 ARNT ARPC1B ARPP19 ARRDC3 ASAP1 ASCC2 ASMTL ASPM ASPSCR1 ATAT1 ATF2 ATG9A ATIC ATL1 ATP13A3 ATP1A1 ATP2A2 ATP2B1 ATRIP ATRX ATXN1 ATXN2 ATXN2L ATXN7L3B AXL BABAM1 BACC1 BACH1 BAD BAG3 BAG6 BAIAP2L1 BASP1 BAZ1A BAZ1B BAZ2A BCAR1 BCAR3 BCKDK BCL2L12 BCL2L14 BCL3 BCL7B BCL7C BCL9L BCLAF1 BCR BCS1L BICC1 BICD2 BIN1 BLOC1S3 BLTP3A BNIP3 BRAF BRAP BRAT1 BRD2 BRD4 BRWD1 BTN2A1 BUD13 BYSL BZW1 C11orf96 C12orf43 C1orf198 C1orf35 C1orf52 C2CD2L C2CD5 C5orf15 C9orf40 C9orf78 CAD CADM1 CALCR CALD1 CALM2 CALML4 CALR3 CAMK2D CAMK2G CAMSAP1 CAMSAP2 CANX CAP1 CAP2 CAPG CAPN2 CAPZB CARHSP1 CARMIL1 CARS1 CASC3 CASKIN2 CASS4 CAST CAV1 CAVIN1 CAVIN3 CBL CBLB CBLN4 CBX1 CBX3 CBX8 CBY1 CCAR2 CCDC137 CCDC25 CCDC6 CCDC74A CCDC85A CCDC86 CCDC88A CCDC9 CCDC90B CCDC9B CCM2 CCNK CCNL1 CCNY CCNYL1 CCSER1 CD276 CD2AP CD2BP2 CD44 CD82 CD99L2 CDC20 CDC23 CDC42BPB CDC42EP1 CDC42EP2 CDC42EP3 CDC42EP4 CDC6 CDCA5 CDCA8 CDK1 CDK12 CDK13 CDK16 CDK17 CDK18 CDK2 CDK3 CDK5 CDKL3 CDKL5 CDR2 CDS2 CDYL CEBPZ CENPA CENPB CENPF CEP131 CEP135 CEP152 CEP170 CEP170B CEP55 CFL1 CHAF1A CHAF1B CHAMP1 CHD3 CHD4 CHEK2 CHERP CHMP2B CHMP7 CHTF18 CIAPIN1 CIC CILK1 CIT CIZ1 CKAP2L CKAP4 CLASP1 CLASP2 CLASRP CLCC1 CLEC14A CLIP1 CLIP2 CLMP CLN6 CLNS1A CLTA CLTC CMIP CMSS1 CNNM2 CNOT12 COBLL1 COLGALT2 COPA COPB2 COPG2 CORO1C CPD CPEB4 CPNE3 CPS1 CPSF7 CRIM1 CRIP2 CRK CRKL CRTC3 CRYBG3 CSF1 CSMD2 CSNK1D CSNK1E CSNK1G3 CSNK2A1 CSNK2B CSRNP2 CSRP1 CSTF2 CTBP2 CTNNA1 CTNNB1 CTNND1 CTPS1 CTR9 CTTN CTTNBP2NL CWC22 CWC25 CYB5R3 CYBRD1 CYP1A1 CYP1A2 CYP27C1 DAB2 DAB2IP DAP DAPK3 DAXX DBI DBN1 DBNL DCAF1 DCBLD1 DCBLD2 DCLK1 DCP1A DDA1 DDB1 DDI2 DDR2 DDX1 DDX17 DDX21 DDX23 DDX24 DDX46 DDX50 DDX51 DDX53 DDX54 DENND2B DENND3 DENND4C DENR DHCR7 DHX16 DHX29 DHX34 DHX57 DIDO1 DIP2B DISC1 DKC1 DLG1 DLG5 DLGAP5 DMAP1 DNAH8 DNAJA1 DNAJB2 DNAJC17 DNAJC5 DNER DNM1 DNM2 DNMT1 DNPH1 DNTTIP2 DOCK1 DOCK10 DOCK2 DOCK5 DOCK7 DOCK9 DOP1B DPF2 DPY19L1 DPYSL2 DPYSL3 DSG2 DSN1 DST DSTN DTD1 DUS3L DUT DYNC1H1 DYNC1I2 DYNC1LI1 DYNC1LI2 DYNC2I1 DYNLL1 DYRK1A DYRK1B DYRK3 DYRK4 EBAG9 ECPAS EDC3 EDC4 EDEM1 EEF1A1 EEF1D EEF2 EFHD2 EFNB1 EFNB2 EFS EGFR EGLN1 EHBP1 EHBP1L1 EHD2 EHMT2 EI24 EIF2A EIF2B5 EIF2S2 EIF3A EIF3B EIF3C EIF3E EIF3G EIF3L EIF4B EIF4EBP1 EIF4ENIF1 EIF4G1 EIF4G2 EIF4G3 EIF5B ELAC2 ELFN1 ELL ELMO2 EML1 EML3 EML4 ENAH ENO1 ENSA ENTPD3 EP300 EPB41L2 EPHA2 EPHA4 EPHA5 EPHB3 EPHB4 EPN1 EPRS1 EPS15L1 EPS8 ERAP2 ERBB4 ERC1 ERCC5 ERCC6 ERCC6L ERF ESCO2 ESF1 ESYT1 ESYT2 ETV6 EVA1A EXOC1 FAM110B FAM114A1 FAM114A2 FAM117A FAM117B FAM193A FAM53C FAM76B FARP1 FASN FAT1 FAT4 FBXO6 FBXO7 FCHO2 FER FGFR1 FIP1L1 FIS1 FKBP15 FLII FLNA FLNB FLNC FLOT1 FLOT2 FLRT2 FMNL2 FNBP1 FNBP4 FNDC3B FNTA FOSL2 FOXC2 FOXD4L6 FOXK1 FOXK2 FOXP1 FRMD4A FRMD6 FRY FSIP2 FTH1 FUBP1 FUNDC2 FXR2 FYN FYTTD1 G3BP1 G3BP2 G6PD GAB1 GAB2 GALNT7 GAPDH GARIN1A GARRE1 GAS2L1 GATAD2A GATAD2B GBF1 GDF5 GEM GFM2 GFPT1 GIGYF1 GIGYF2 GJA1 GLCCI1 GMDS GNG12 GNL1 GNPDA2 GOLGA4 GOLGB1 GORASP1 GORASP2 GPALPP1 GPATCH8 GPCPD1 GPR132 GPRIN1 GPS1 GRB10 GRB2 GRIN2A GSDMD GSE1 GSK3A GSK3B GTF2I GTF3C2 GTF3C3 GTPBP1 GTSE1 GUCY1A1 H1-10 H1-2 H1-4 H3-4 HABP4 HACD3 HAGH HARS2 HAUS6 HCFC1 HDAC1 HDAC2 HDAC4 HDAC7 HDGF HDGFL2 HDLBP HEATR1 HEATR5B HEATR6 HECTD1 HECW2 HEG1 HERC1 HERC2 HGH1 HGS HIPK3 HIRIP3 HJURP HLA-A HLA-B HLA-DRB1 HLCS HMGA1 HMGA2 HMGCS1 HMGN2 HMGN3 HMOX1 HNRNPA1 HNRNPA2B1 HNRNPA3 HNRNPC HNRNPD HNRNPH1 HNRNPK HNRNPM HNRNPU HNRNPUL1 HNRNPUL2 HOMER3 HOOK3 HP1BP3 HPS5 HRH1 HSF1 HSP90AA1 HSP90AB1 HSPA1A HSPB1 HSPB6 HSPBP1 HSPD1 HSPH1 HTATSF1 HTT HUWE1 IBTK ICAM1 ICE1 IFI16 IFIT1B IFNAR1 IFNGR1 IGF2BP2 IGF2R IGSF1 IGSF3 IKBKB IL6ST ILF3 ILK ILRUN IMPDH2 INCENP INO80B INPPL1 IQCE IQSEC1 IRAG1 IRAG2 IREB2 IRF2BP1 IRF2BP2 IRF2BPL ITGA5 ITGAV ITPR2 ITPR3 ITPRID2 ITSN2 IWS1 JAG1 JAK2 JCAD JPH2 JPH3 JPT1 JUN JUND KANK1 KANK2 KANSL1 KAT7 KCNAB3 KCNK5 KCNMA1 KCTD12 KDM1A KDM2A KDM2B KDM4A KHDRBS1 KHSRP KIAA0753 KIAA0930 KIAA1143 KIAA1217 KIDINS220 KIF13A KIF13B KIF1B KIF1C KIF20A KIF23 KIF26B KIF4A KIRREL1 KLC1 KLC2 KLC3 KLC4 KLF16 KLHDC4 KLHL23 KMT2A KMT2B KPNA2 KPNA3 KRI1 KTN1 L3MBTL3 LAMTOR1 LAPTM4A LARP1 LARP1B LARP4 LARP4B LARP6 LARP7 LASP1 LATS1 LBR LDHA LDLR LENG1 LEO1 LGALS1 LIG1 LIG3 LIMA1 LIMCH1 LIMD1 LMNA LMNB1 LMNB2 LMO7 LMOD1 LPIN1 LPP LPXN LRCH3 LRIG1 LRRC47 LRRFIP1 LRRFIP2 LRWD1 LSG1 LSM14A LTA4H LUC7L LUC7L2 LUZP1 LYN LYST LZTS1 MACF1 MACO1 MAF1 MAGED2 MAN2A1 MAN2C1 MAP1A MAP1B MAP1S MAP2 MAP2K2 MAP3K11 MAP3K2 MAP3K3 MAP3K7 MAP4 MAP4K4 MAP7D1 MAP7D3 MAPK1 MAPK10 MAPK12 MAPK14 MAPK3 MAPK7 MAPK9 MAPKAP1 MAPRE2 MAPRE3 MARCHF8 MARCKS MARCKSL1 MARF1 MARK2 MARK3 MAST2 MASTL MATCAP1 MATR3 MAVS MBD1 MBOAT7 MCAM MCC MCM2 MCM4 MDC1 MECP2 MED1 MED24 MEF2D MELK MEN1 MEPCE MET MFAP1 MFAP3 MFF MGRN1 MIA2 MICAL2 MICAL3 MICALL1 MICALL2 MIDEAS MINK1 MKI67 MLF2 MLLT1 MLLT11 MMUT MOB1B MOB3B MON1A MORC2 MOV10L1 MPDZ MPHOSPH8 MPRIP MPZL1 MRGBP MRTFA MSH6 MTA1 MTCL1 MTDH MTFR1L MTM1 MTMR10 MTMR12 MTMR2 MTMR3 MTMR6 MTOR MTRR MUC16 MUC5B MVB12A MVD MVP MXRA8 MYBBP1A MYCBP2 MYEF2 MYH10 MYH9 MYL12A MYLK MYO18A MYO1B MYO1C MYO1E MYO9A MYO9B MYOF MZT2B NACA NAGK NANS NARS1 NASP NAV1 NAV3 NBN NCAPD2 NCAPD3 NCAPH NCBP1 NCK1 NCKAP5L NCOA2 NCOA3 NCOA5 NCOA7 NCOR1 NCOR2 NDRG1 NDRG3 NDUFV2 NECAP2 NEDD4L NEDD9 NEK9 NELFA NELFB NELFE NETO2 NEXN NF1 NFATC4 NFIC NFIX NFKB2 NFRKB NHERF1 NHERF2 NHSL1 NHSL3 NIBAN1 NIBAN2 NIFK NIPBL NISCH NKAP NKTR NMD3 NMNAT1 NMT1 NOB1 NOC2L NOLC1 NONO NOP2 NOP56 NOP58 NOS2 NOSIP NOTCH2 NPDC1 NPM1 NRAP NRDC NRG1 NRP1 NSD3 NSFL1C NSMCE3 NSUN2 NTRK3 NUCB1 NUCKS1 NUCLEOLIN NUDT5 NUF2 NUFIP2 NUMA1 NUMB NUMBL NUP107 NUP153 NUP155 NUP188 NUP210L NUP214 NUP50 NUP98 NUPR1 OCIAD1 OGFR OPHN1 OPTN OR1J1 OSBP OSBPL11 OSBPL1A OSBPL3 OSMR OSTM1 OTUD5 OTUD7A OXR1 PABIR1 PABIR2 PABPN1 PACSIN3 PAGE1 PAGE2B PAK1 PAK2 PAK4 PALLD PALM2AKAP2 PANK2 PARD3 PARN PARVA PATL1 PAXX PBDC1 PBRM1 PCBP1 PCBP2 PCDH7 PCDH9 PCDHGA4 PCDHGC3 PCIF1 PCM1 PCNP PCNX3 PCYT1A PCYT1B PDCD4 PDCD5 PDCD6IP PDCL PDE5A PDGFRA PDGFRB PDHA1 PDLIM2 PDLIM4 PDLIM5 PDLIM7 PDPK1 PDS5A PDS5B PEA15 PEAK1 PEG3 PELP1 PEX14 PEX19 PFAS PFDN4 PFKP PGAM1 PGK1 PGM1 PGM2L1 PGM3 PGPEP1 PGRMC1 PGRMC2 PHACTR2 PHACTR4 PHC3 PHF3 PHIP PHLDA2 PHLDB1 PHLDB2 PI4K2A PI4KB PIK3C2A PIK3CA PIK3R1 PIK3R2 PIMREG PIP4K2A PKM PKN1 PKN2 PKP3 PKP4 PLCG1 PLD3 PLEC PLEKHA4 PLEKHA5 PLEKHO2 PLS3 PLXNA1 PLXNB2 PML PNISR PNN PNPLA2 PNPLA6 POGZ POLD3 POLDIP3 POLR1F POLR1G POLR2A POLR2M POLR3C POP1 PPAN PPFIA1 PPFIA4 PPFIBP1 PPFIBP2 PPHLN1 PPIG PPIL4 PPIP5K2 PPP1CA PPP1R10 PPP1R11 PPP1R12A PPP1R13L PPP1R14B PPP1R18 PPP1R2 PPP1R35 PPP1R37 PPP1R3D PPP1R7 PPP1R9B PPP2R5D PPP2R5E PPP4R2 PPP6R3 PRAG1 PRCC PRELID3B PRICKLE2 PRKAB2 PRKACB PRKAR1A PRKAR2A PRKCD PRKCI PRKD1 PRKDC PRP4K PRPF38A PRPF38B PRPF40A PRPF8 PRPH PRPSAP2 PRR11 PRR12 PRR5L PRRC2A PRRC2B PRRC2C PRRX1 PRUNE2 PSD3 PSIP1 PSMA3 PSMA5 PSMD2 PSMF1 PTBP1 PTDSS2 PTK2 PTPN11 PTPN12 PTPN13 PTPN14 PTPN23 PTPRA PTTG1IP PUF60 PUM1 PUM2 PURB PWP1 PXK PXN PYGO2 QRICH1 R3HDM1 R3HDM2 RAB10 RAB11FIP1 RAB11FIP2 RAB11FIP5 RAB12 RAB13 RAB2B RAB3IL1 RAB8A RABEP1 RABEP2 RACGAP1 RAD18 RAD23B RAF1 RAI14 RALGPS2 RALY RANBP1 RANBP2 RANBP3 RANGAP1 RAPGEF6 RAPH1 RASA1 RASAL2 RAVER1 RB1 RB1CC1 RBBP6 RBBP8 RBL1 RBM10 RBM14 RBM15 RBM15B RBM17 RBM25 RBM26 RBM33 RBM34 RBM39 RBM4 RBM6 RBM8A RBMX RBMX2 RBP4 RCC1 RECQL RECQL4 REEP4 RELB RELCH RER1 RERE RETREG2 REXO4 RFC1 RFTN1 RFX1 RGS3 RIC8A RICTOR RIF1 RIN1 RIOK1 RIPK1 RIPK2 RIPOR1 RMDN3 RNF20 ROBO1 RPL12 RPL14 RPL23A RPL4 RPLP0 RPLP2 RPRD2 RPS10 RPS17 RPS27 RPS28 RPS3 RPS3A RPS6 RPS6KA3 RPS6KA4 RPS8 RPSA RPTOR RRAGD RRAS2 RRBP1 RRM2 RRP12 RRP36 RRP8 RRP9 RSF1 RSL1D1 RSRC2 RTKN RTN4 RUNX2 S100A11 SAAL1 SACK1B SACS SAMD1 SAMD4A SARM1 SASH1 SBF1 SCAF1 SCAF11 SCAF4 SCAF8 SCAMP2 SCAMP3 SCAP SCARF2 SCFD1 SCRIB SDC2 SDC4 SDCBP SDE2 SEC16A SEC22B SEC31A SEC61B SEC62 SEMA5A SENP3 SEPTIN5 SEPTIN7 SEPTIN9 SERBP1 SERPINB10 SET SETD2 SF1 SF3B1 SF3B2 SGMS2 SGO1 SGPP1 SGTA SH2D4A SH2D5 SH3BP4 SH3BP5L SH3GL1 SH3KBP1 SH3PXD2A SH3PXD2B SHB SHC1 SIK3 SIN3A SIPA1L1 SIPA1L2 SIPA1L3 SIRT1 SIRT2 SIRT6 SKA3 SKIC2 SLAIN2 SLC1A4 SLC1A5 SLC20A1 SLC20A2 SLC2A10 SLC30A1 SLC35B2 SLC35F6 SLC35H1 SLC38A1 SLC38A2 SLC39A14 SLC39A7 SLC4A7 SLC7A11 SLC7A5 SLC9A1 SLIRP SLK SLTM SLU7 SMARCA4 SMARCA5 SMARCC1 SMARCC2 SMC3 SMC4 SMG1 SMG6 SMTN SNAP23 SNAPIN SND1 SNIP1 SNRNP200 SNRNP70 SNTB1 SNTB2 SNW1 SNX17 SON SORBS2 SORBS3 SP100 SP110 SPAG1 SPAG9 SPDL1 SPECC1 SPECC1L SPEN SPG21 SPINDOC SPIRE1 SPTAN1 SPTBN1 SPTLC1 SQSTM1 SRA1 SRF SRFBP1 SRGAP1 SRP72 SRPK2 SRPRA SRRM1 SRRM2 SRRT SRSF1 SRSF10 SRSF11 SRSF2 SRSF3 SRSF4 SRSF5 SRSF6 SRSF7 SRSF9 SSB SSH1 SSH3 SSR1 SSR3 SSRP1 ST13 STAG2 STAM STAM2 STARD10 STARD13 STAT1 STAT3 STAT5A STAU2 STIM1 STIM2 STIP1 STK10 STK11IP STMN1 STRIP1 STRIP2 STRN3 STT3B STUB1 STX12 SUCO SUDS3 SUPT5H SURF6 SUV39H1 SVIL SYAP1 SYMPK SYNC SYNJ1 SYNM SYNPO SYNPO2 SYNRG SYVN1 SZRD1 TAB1 TAB2 TACC2 TACC3 TAF12 TAF6 TAGLN TAGLN2 TANC1 TAOK1 TARBP2 TARS1 TASOR TASP1 TAX1BP1 TBC1D10A TBC1D10B TBC1D15 TBC1D17 TBC1D22B TBC1D25 TBC1D2B TBC1D4 TBC1D5 TBC1D9B TBCEL TBX3 TBXA2R TCEA1 TCF20 TCF3 TCOF1 TELO2 TERF2 TERF2IP TEX2 TFAP4 TFE3 TFG TFPT TFRC TGFB1I1 TGFBR2 TGOLN2 THOC5 THRAP3 THUMPD1 TIGD1 TIMM50 TJAP1 TJP1 TJP2 TK1 TKT TLE3 TLE4 TLN1 TLN2 TMEM106B TMEM119 TMEM184B TMEM214 TMEM237 TMEM45A TMEM51 TMF1 TMPO TMSB4X TMX1 TMX2 TNFAIP3 TNFRSF19 TNFRSF21 TNIP1 TNK2 TNS1 TNS2 TNS3 TOE1 TOM1 TOM1L1 TOM1L2 TOMM20 TOMM34 TOMM70 TOP2A TOP2B TOPBP1 TOR1AIP1 TP53 TP53BP1 TP53BP2 TP53I11 TP53RK TPD52L2 TPI1 TPR TPX2 TRA2A TRA2B TRAFD1 TRAM1 TRERF1 TREX1 TRIM16 TRIM25 TRIM28 TRIM3 TRIO TRIOBP TRIP10 TRIP11 TRIP12 TRMT2A TRMT61B TRPS1 TSC2 TSC22D4 TSLIG2 TSSK4 TTC24 TTI1 TTK TTLL12 TTN TTYH3 TUBA1B TUBA1C TUBB TUBB2B TUSC1 TWF2 TXLNA TXLNB TXNDC2 TYK2 U2AF2 U2SURP UBA5 UBAP2L UBE2J1 UBE2O UBL7 UBR1 UBR4 UBR5 UBTD1 UBXN1 UCKL1 UFD1 UFL1 UGP2 UGT2B7 UIMC1 ULK1 UNC13B UNC45B UNG URI1 USP10 USP14 USP15 USP16 USP22 USP24 USP36 USP39 USP42 USP6NL USP8 UTP18 VAMP3 VANGL1 VASP VCAN VCL VCPIP1 VCX VDAC1 VDAC2 VGLL4 VIM VIPAS39 VIRMA VLDLR VPS11 VPS13D VPS26A VPS50 VPS53 VSTM4 VTA1 WAC WAPL WARS1 WASHC2A WASHC2C WASL WBP4 WDCP WDR20 WDR26 WDR4 WDR43 WDR44 WDR47 WDR62 WDR74 WDR75 WDR77 WDR81 WIPF2 WIPI2 WIZ WNK1 WRAP53 WRNIP1 WTAP WWTR1 XPC XPO4 XPO6 XPO7 XRCC1 XRCC6 XRN1 XRN2 YAP1 YBX1 YBX3 YEATS2 YJU2 YJU2B YRDC YTHDC1 YTHDF3 YWHAQ ZBTB21 ZBTB7A ZBTB8A ZC2HC1A ZC3H13 ZC3H14 ZC3H18 ZC3H4 ZC3H7B ZC3HAV1 ZC3HC1 ZDHHC20 ZDHHC5 ZDHHC8 ZEB1 ZFAND2B ZFAND5 ZFP36L1 ZFP91 ZFR ZFYVE16 ZFYVE19 ZHX3 ZMYM4 ZMYND8 ZNF148 ZNF180 ZNF185 ZNF217 ZNF266 ZNF276 ZNF318 ZNF326 ZNF362 ZNF428 ZNF579 ZNF593 ZNF598 ZNF609 ZNF638 ZNF687 ZNF740 ZNF839 ZNRF2 ZSWIM8 ZYX ZZEF1

Column: 41467_2020_17415_MOESM8_ESM.xlsx-list-Unnamed_2
Caption: CRKII, a binding partner of NEDD9, that is also phospho-modulated by AXL activation (Fig. **5**)  Supplementary Data 5
Genes (1105): AAR2 AASDHPPT AASS ABCB10 ABCB7 ABCD3 ABCF1 ABCF2 ABHD11 ABHD14B ABLIM1 ABR ACACA ACACB ACIN1 ACOT8 ACOT9 ACSL4 ACTN1 ACTN4 ACTR1A ACTR2 ACTR3 ACTR3B ADD1 ADD3 ADNP ADRM1 AFDN AFG3L2 AGPAT1 AGTPBP1 AHNAK AHSA1 AIFM1 AIMP1 AIMP2 AKAP1 AKAP12 AKAP8L AKT2 ALDH18A1 ALG5 ALMS1 ANAPC1 ANAPC7 ANK2 ANK3 ANKFY1 ANKRD17 ANKRD26 ANKRD52 ANKS1A ANXA2 AP2A2 AP2M1 AP3B1 AP3D1 AP3M1 AP3S1 APBB1 APC AQR ARAF ARCN1 ARF1 ARF4 ARF5 ARFGAP1 ARHGAP21 ARHGAP39 ARHGEF2 ARL1 ARL2 ARMC6 ARPIN-AP3S2 ASAP1 ASCC3 ASNS ASS1 ATAD1 ATAD3A ATAD3B ATG2B ATG9A ATP1A1 ATP2A2 ATP2B1 ATP5F1C ATP5MF ATP5MG ATP5PB ATP6V1H ATR ATRX ATXN10 ATXN2 ATXN2L AURKB BAG2 BAIAP2L1 BAZ1A BAZ1B BCCIP BCLAF1 BCR BOLA2 BOP1 BRAP BRIX1 BUB1B C11orf58 C17orf75 C1QBP C1orf198 C1orf35 C6orf120 CAD CALD1 CAMK2D CAND1 CANX CAP1 CAPN1 CASP14 CBS CBX3 CC2D1A CCAR2 CCDC180 CCDC22 CCDC43 CCDC8 CCDC85C CCDC88A CCNK CCNT1 CCT2 CCT3 CCT4 CCT5 CCT6A CCT7 CCT8 CD2AP CDC123 CDH10 CDK1 CDK3 CDK5 CDK9 CDKN2AIP CDV3 CEBPZ CEP170 CEP250 CEP350 CEP55 CFL2 CGNL1 CHAMP1 CHCHD3 CHD4 CHEK1 CHMP2B CIAO2B CIAPIN1 CKAP2 CKAP5 CKB CLINT1 CLK3 CLN6 CLPTM1 CLPTM1L CLPX CNIH4 CNN3 CNOT1 CNOT11 CNOT12 CNOT7 COBL COBLL1 COMMD3-BMI1 COPA COPB1 COPG1 COPG2 COQ8A CORO1B COXFA4 CPSF3 CPSF6 CPSF7 CRACD CRK CRKL CSDE1 CSE1L CSNK1A1 CSNK2A3 CSTPP1 CTNNA1 CTNNB1 CTNND1 CTPS1 CTTN CTTNBP2NL CUL4A CUL4B CUL7 CYFIP1 DAB2IP DBNL DCAF7 DCLK1 DCP1A DCTN1 DCTN2 DCTN4 DDOST DDX1 DDX18 DDX19A DDX19B DDX21 DDX24 DDX31 DDX39A DDX3X DDX46 DDX47 DDX50 DDX52 DDX54 DDX56 DDX6 DENND6A DEPDC1B DERL1 DERL2 DHCR7 DHRS7B DHX29 DHX30 DHX37 DHX40 DHX57 DIAPH1 DIAPH3 DIMT1 DIS3 DLAT DLD DLG1 DLG5 DNAJA1 DNAJA2 DNAJA3 DNAJC10 DNAJC11 DNAJC13 DNASE2B DNM1L DNM2 DOCK7 DOLPP1 DPCD DPM1 DPY19L1 DPY30 DPYSL2 DPYSL4 DPYSL5 DRG1 DROSHA DSG2 DSP DST DTNA DVL1 DVL2 DVL3 DYNC1H1 DYNC1LI1 DYNC1LI2 DYNLL1 DYNLT1 EARS2 ECD ECH1 ECPAS EDC4 EEF1E1 EEF2 EFHD2 EFTUD2 EHBP1 EHD4 EIF2AK2 EIF2B3 EIF2B4 EIF2S2 EIF2S3 EIF3A EIF3B EIF3C EIF3D EIF3E EIF3F EIF3G EIF3H EIF3I EIF3L EIF3M EIF4A1 EIF4A3 EIF4E2 EIF4G1 EIF4G2 EIF5 EIF5A EIF5B ELAVL1 ELOVL1 ELOVL5 ELP2 ELP4 ELP6 EMC1 EMD ENAH ENO1 ENTR1 EPB41 EPB41L1 EPB41L2 EPB41L3 EPHA2 EPPK1 EPRS1 EPS15L1 ERBIN ERC1 ERLIN2 ESYT2 ETF1 ETFA EXOC4 EXOSC10 EZR FAAP20 FAF2 FAM120A FAM91A1 FANCD2 FANCI FARSA FASN FASTKD5 FBL FBXO30 FBXO45 FLG2 FLII FLNB FTSJ3 FYTTD1 G3BP1 GAB1 GAK GALK1 GANAB GAPDH GAPVD1 GART GATAD2A GBF1 GCLM GCN1 GEMIN4 GEMIN5 GET1 GIGYF2 GIT2 GLS GLUD1 GNAS GNL3 GPATCH1 GPRIN1 GPSM1 GRWD1 GTF3C3 GTF3C4 GTF3C5 GTPBP4 GUF1 HACD2 HACD3 HACL2 HASPIN HAUS2 HAUS3 HAUS6 HAUS7 HAUS8 HAX1 HBA2 HBB HCFC1 HDAC1 HDAC2 HDDC2 HDLBP HEATR1 HIGD1A HIP1R HLCS HM13 HNRNPF HNRNPH3 HNRNPUL2 HRNR HSD17B10 HSD17B12 HSP90B1 HSPA4 HSPA4L HSPB1 HSPH1 HUWE1 HYOU1 IARS1 IBTK IDH3B IDI1 IFIT5 IFT46 IGF2BP2 IGF2BP3 IMMT INTS3 INTS7 IPO11 IPO4 IPO5 IPO7 IPO9 IQGAP1 IQGAP2 IRAK1 IRS4 ISOC2 IWS1 JPT1 JPT2 JUP KANK2 KCTD12 KDELR1 KEAP1 KIAA1217 KIAA1671 KIDINS220 KIF14 KIF1A KIF2A KIF2C KIF4A KIF4B KIF5B KIF5C KIFBP KIFC1 KLC1 KLC2 KMT2A KPNA1 KPNA2 KPNB1 KRI1 KRT80 LAMB1 LAMTOR1 LARP1 LARP4 LARS1 LAS1L LASP1 LBR LDHA LIG3 LIMA1 LIMCH1 LIMD1 LMF2 LMNA LMNB1 LMNB2 LMO7 LOC102724594 LONP1 LPCAT1 LPGAT1 LPP LRBA LRPPRC LRRC40 LRRC49 LSM12 LTV1 LUZP1 LYPLA2 MACF1 MAGED2 MAIP1 MAK16 MAP1B MAP2K2 MAP2K3 MAP2K7 MAP4 MAP4K4 MAP7D3 MAPKAP1 MAPRE1 MAPRE2 MARCKS MARK2 MARK3 MAT2A MATR3 MBD3 MCC MCCC1 MCCC2 MCM2 MCM3 MCM4 MCM5 MCM6 MCM7 MCU MDN1 MICU1 MINK1 MKI67 MLF2 MMS19 MPRIP MRE11 MRI1 MRPS2 MRPS5 MRTFB MRTO4 MSH2 MSH3 MSH6 MT-CO2 MTA2 MTHFD1 MTHFD1L MTO1 MTPAP MTREX MTUS1 MYBBP1A MYEF2 MYL12B MYO19 MYO1B MYO1D MYO6 MYO9B NAA10 NAA40 NACA NAE1 NAMPT NAP1L1 NAP1L4 NAT10 NBAS NBN NCAPH NCK1 NCKAP1 NCLN NDRG1 NDUFA10 NDUFA13 NDUFA5 NDUFA9 NDUFS8 NEBL NEK9 NF1 NKRF NMD3 NME1 NMT1 NOC2L NOC3L NOL10 NOLC1 NOM1 NOP2 NOP56 NOP58 NOTCH2 NPEPPS NPLOC4 NR2F2 NR3C1 NRBF2 NSA2 NSMCE3 NSUN2 NT5DC2 NTPCR NUBP2 NUDC NUFIP2 NUMA1 NUP107 NUP133 NUP155 NUP160 NUP188 NUP205 NUP214 NUP85 NUP93 NVL NXF1 OFD1 OGA ORC3 ORC5 ORMDL1 OSBPL8 OXSR1 P4HA1 P4HA2 PAICS PAK4 PALM PALM2AKAP2 PARD3 PARL PASK PC PCBP1 PCBP2 PCCA PCCB PCID2 PCM1 PCNA PDAP1 PDCD11 PDCD5 PDCD6 PDCD6IP PDE2A PDIA6 PDLIM1 PDLIM5 PDS5A PDS5B PDZD11 PEG10 PELO PES1 PEX14 PFKL PGAM2 PGAM5 PHB1 PHB2 PHF6 PHGDH PHKA1 PI4KA PICALM PIGK PIGS PIK3C3 PKM PKN2 PKP2 PLEC PLEKHA1 PLK1 PLS1 PNO1 POLR2A POLR2B POLR2C POLR2H POLR3A POLRMT PPFIA1 PPM1F PPP1CA PPP1CC PPP1R10 PPP1R12A PPP1R18 PPP1R2 PPP1R7 PPP1R8 PPP1R9A PPP1R9B PPP2R1A PPP2R2A PPP2R3B PPP6C PPP6R1 PRAG1 PRDX2 PRDX6 PRKAA1 PRKAG1 PRKDC PRMT7 PRPF19 PRPF6 PRUNE1 PSMA2 PSMC1 PSMC2 PSMC3 PSMC4 PSMC5 PSMD1 PSMD2 PSMD3 PSPC1 PTBP1 PTPN13 PTPN23 PURA PUS1 PXN PYGB PYM1 RAB11FIP1 RAB11FIP5 RAB1A RAB1B RAB29 RAB3B RAB40C RAB5C RABL3 RACK1 RAD50 RAE1 RAI14 RAN RANBP1 RANBP2 RANBP3 RANGAP1 RAPGEF6 RAPH1 RARS1 RARS2 RASAL2 RBBP4 RBBP7 RBFOX2 RBM14 RBM15 RBM25 RBM28 RBM39 RBM8A RBMX RBMXL1 REPS1 RFC3 RFLNB RFTN1 RHEB RHOT2 RINL RIOK2 RPL14 RPL18A RPL22 RPL24 RPL26 RPL27A RPL28 RPL29 RPL32 RPL35A RPL36A RPL36AL RPL37 RPL37A RPL7L1 RPN1 RPN2 RPRD1B RPS10 RPS12 RPS13 RPS15 RPS23 RPS24 RPS27 RPS27A RPS27L RPS29 RPS6KA3 RPS7 RREB1 RRP12 RRP1B RRS1 RSL1D1 RTCA RTCB RTRAF RUFY1 RUVBL1 S100A7 S100A8 S100A9 SAE1 SAMD4B SAMHD1 SAP18 SBNO1 SBSN SCML2 SCRIB SEC13 SEC16A SEC22B SEC23B SEC23IP SEC24B SEC61A1 SEC61A2 SEC63 SELENOI SENP3 SEPTIN11 SERBP1 SERPINH1 SETD1A SF1 SF3A2 SF3B6 SFXN1 SH3D19 SH3RF1 SHC1 SHPK SIN3B SIPA1L1 SKA3 SKIC2 SKIC3 SKIC8 SKP1 SLC16A1 SLC1A3 SLC1A5 SLC25A1 SLC25A10 SLC25A11 SLC25A13 SLC25A3 SLC25A4 SLC2A1 SLC35E1 SLC35F6 SLC37A4 SLC38A2 SLC39A7 SLC3A2 SLC7A5 SLFN11 SLK SMARCA1 SMARCA4 SMARCA5 SMARCAD1 SMC1A SMC2 SMC3 SMC4 SMCHD1 SNAP29 SND1 SNRNP200 SNRPA1 SNRPD2 SNRPE SNRPF SNRPG SNTB1 SNX1 SNX18 SNX2 SON SORBS1 SPAG9 SPATA7 SPNS1 SQSTM1 SREK1 SRGAP2 SRP14 SRP68 SRP9 SRPRA SRPRB SSB SSR3 SSR4 SSRP1 STAT1 STAT3 STAU1 STEEP1 STMN1 STOML2 STRAP STT3A SULT1A1 SULT1A2 SUMO4 SUPT16H SUPT5H SURF4 SVIL SYAP1 TAB2 TAGLN2 TANC1 TARDBP TBC1D10B TBC1D15 TBC1D23 TBC1D2B TBC1D5 TBCE TBR1 TCOF1 TCP1 TECR TELO2 TENT2 TES TEX10 TFRC THADA THOC2 TIGAR TIMM23B TIMM50 TIPRL TJP1 TJP2 TKT TLE3 TLN1 TLN2 TM9SF3 TMED10 TMED5 TMEM165 TMEM33 TMEM41B TMTC3 TNIK TNPO1 TNPO3 TNRC6A TOMM22 TOP2A TOP2B TOR1AIP1 TP53 TP53BP2 TPGS1 TPM3 TPR TPTEP2-CSNK1E TRAP1 TRAPPC6B TRIM9 TRIO TRIP13 TRMT10C TRMT1L TRMT5 TSFM TSNAX TTC28 TTF2 TTI1 TTK TTLL11 TUBG1 TUBGCP2 TUBGCP3 TUFM TXNL1 TYMS UBA52 UBAP2L UBE2NL UBE2O UBE3C UBR4 UBR5 UFD1 UFL1 UNC45A UNK URB2 USO1 USP14 USP15 USP19 USP24 USP6NL USP9X UTP4 UTP6 UTRN VAMP2 VANGL1 VANGL2 VARS1 VCPIP1 VDAC1 VDAC2 VDAC3 VIPAS39 VMP1 VPS13C VPS33B VPS50 VPS51 VPS52 VRK1 WAPL WARS1 WASF2 WASHC2A WASHC2C WASHC4 WASHC5 WDR11 WDR26 WDR3 WDR36 WDR62 WDR82 WIPI2 WNK1 XIAP XPO1 XPO5 XPO7 XPOT XPR1 XRN1 XRN2 YARS1 YARS2 YBX1 YIPF5 YKT6 YLPM1 YTHDC2 YTHDF1 YTHDF2 YTHDF3 YWHAB YWHAE YWHAQ YWHAZ YY1 ZBTB33 ZC3H18 ZC3HAV1 ZC3HC1 ZFYVE16 ZNF326 ZNF507 ZNF598 ZNF622 ZYX
